Paper: PMC12215466
Source: Rummagene, which extracts columns of genes from supplementary tables. Genes are given as human symbols even where the study used another organism, and not in the table's order.

Column: 41467_2025_60789_MOESM1_ESM.pdf-0-3
Genes (8): RELA, C2, PRKCD, PLA2G4C, POMC, RPS6KA2, SSTR5, PTGER1

Column: 41467_2025_60789_MOESM1_ESM.pdf-0-3_2; 41467_2025_60789_MOESM1_ESM.pdf-1-S_2; 41467_2025_60789_MOESM1_ESM.pdf-3-2
Genes (8): MAP3K4, RNF2, EPHA8, NR5A1, EPHA3, NPR2, FANCF, EPHB3

Column: 41467_2025_60789_MOESM1_ESM.pdf-1-5; 41467_2025_60789_MOESM1_ESM.pdf-3-
Genes (7): PRKCD, SSTR5, POMC, RELA, PLA2G4C, RPS6KA2, PTGER1

Column: 41467_2025_60789_MOESM4_ESM.xlsx-Supple_Data2-Supplementary_Data_2_Nucleotide_sequences_of_target_sites_and_PCR_primers; 41467_2025_60789_MOESM8_ESM.xlsx-Figure_1b-Figure_1b; 41467_2025_60789_MOESM8_ESM.xlsx-Figure_3b-Figure_3b; 41467_2025_60789_MOESM8_ESM.xlsx-Supple_Figure1-Supplementary_Figure1; 41467_2025_60789_MOESM8_ESM.xlsx-Supplementary_Figure3-Supplementary_Figure3; and 2 more
Genes (22): SPHK2, SSTR5, PTGER1, SKP2, FANCF, PKLR, NR5A1, EPHA3, LTC4S, SLC16A5, NPR2, PLA2G4C, RELA, PRKCD, POMC, EPHA8, TAOK2, RPS6KA2, RNF2, EPHB3, KCNQ4, MAP3K4

Column: 41467_2025_60789_MOESM8_ESM.xlsx-Figure_1e-Figure_1e; 41467_2025_60789_MOESM8_ESM.xlsx-Supple_Figure2c-Supplementary_Figure2c; 41467_2025_60789_MOESM8_ESM.xlsx-Supplementary_Figure6d-Supplementary_Figure6d
Genes (9): RPS6KA2, EPHA3, RNF2, EPHB3, SLC16A5, TAOK2, SKP2, EPHA8, SSTR5

Column: 41467_2025_60789_MOESM8_ESM.xlsx-Figure_3e-Figure_3e
Genes (11): EPHA8, FUT1, FANCF, RNF2, SLC16A5, EPHA3, SKP2, RPS6KA2, EPHB3, SSTR5, TAOK2

Column: 41467_2025_60789_MOESM8_ESM.xlsx-Figure_3f-Figure_3f; 41467_2025_60789_MOESM8_ESM.xlsx-Supple_Figure2b-Supplementary_Figure2b
Genes (5): RNF2, FANCF, EPHA8, EPHA3, EPHB3

Column: 41467_2025_60789_MOESM8_ESM.xlsx-Supple_Figure2b-Unnamed_1
Genes (6): C7, C6, C3, C9, C4A, C5
